Paper: PMC12824314
Source: Rummagene, which extracts columns of genes from supplementary tables. Genes are given as human symbols even where the study used another organism, and not in the table's order.

Column: 41536_2025_447_MOESM1_ESM.pdf-1-Gene
Genes (15): ACAN, ALPL, BCL2, BGLAP, CASP3, CASP8, COL10A1, COL1A1, COL2A1, COL3A1, MMP13, RPL13A, RUNX2, SOX9, VCAN
